Paper: PMC13765434
Gene lists read by software from the paper's tables and supplementary files (Rummagene). Names were converted to human gene symbols, whatever the organism studied; row order is not kept.

Column: v1.xml-TABLE_1-Study_alias
Genes (19): FAU, HTR1E, PSMD1, RPS13, RPS15, RPS16, RPS17, RPS18, RPS19, RPS20, RPS21, RPS23, RPS24, RPS25, RPS26, RPS27, RPS28, RPS29, RPS5
